Paper: PMC12289573
Gene lists read by software from the paper's tables and supplementary files (Rummagene). Names were converted to human gene symbols, whatever the organism studied; row order is not kept.

Column: DataSheet1.docx-0-Gene_description
Genes (5): ABCB7, ABCF2, ABCB6, ABCC1, ABCG2
